Paper: PMC6115972
Gene lists read by software from the paper's tables and supplementary files (Rummagene). Names were converted to human gene symbols, whatever the organism studied; row order is not kept.

Column: cancers-10-00273.nxml--Family
Caption: In particular, RKIP/PEBP1 showed potential interactions with seven autophagy and one EMT gene product (**Table 3**)  Summary of RKIP/PEBP1 interactionsWD Repeat DomainWIPI1PI3KPIK3CBTBCTBC1D25OtherTGFBR1
Genes (5): TBC1D25, TGFBR1, TBC1D1, PIK3CB, WIPI1
